Paper: PMC9291846
Gene lists read by software from the paper's tables and supplementary files (Rummagene). Names were converted to human gene symbols, whatever the organism studied; row order is not kept.

Column: LIV-41-2866.nxml--Target_Gene
Caption: Waltham, MA, USA) and TaqMan primer‐probes for mRNA expression analysis are listed in Table **1**  Target genes and Taqman probe IDs used for qPCR analysis (Thermo Fisher Scientific, Waltham, MA, USA)MX1OAS1RSAD2STAT1TLR3
Genes (5): CXCL10, GAPDH, IFIT1, ISG15, RIGI

Column: LIV-41-2866.nxml--Target_Gene_1
Genes (5): MX1, OAS1, RSAD2, STAT1, TLR3
